Source: Rummagene, which extracts columns of genes from supplementary tables. Genes are given as human symbols even where the study used another organism, and not in the table's order.

Genes (31): FGG, ITGAV, APCS, F13B, PLAU, CST3, APOA1, APP, FGL1, IAPP, SERPINF2, F5, ITGB3, F2, ITGB2, PRL, ITM2B, F10, GSN, APOA4, TTR, MFGE8, ITGA2B, LYZ, SNCA, MIS12, F13A1, FGB, CALCA, ITGAD, LTF
Column: 12944_2015_69_MOESM1_ESM.xls-Sheet1-Unnamed_2

Genes (15): LSS, SQLE, CARM1, PPARA, CREBBP, TGS1, SP1, FDPS, NFYA, CYP51A1, SREBF2, RXRA, GGPS1, MSMO1, NFYB
Column: 12944_2015_69_MOESM2_ESM.xls-Sheet1-Unnamed_2

Paper: PMC4529985
